Gene lists read by software from the paper's tables and supplementary files (Rummagene). Names were converted to human gene symbols, whatever the organism studied; row order is not kept.

Genes (7): COL10A1 EEF1A2 FOXJ1 IGF2 IL1A IL2RA MUC4
Column: mmc1.docx-2-Gene_Id

Genes (5): ABCB4 FCN3 KRT8 LHPP THPO
Column: mmc1.docx-4-Gene_Id

Genes (5): ARHGEF7 GPSM2 MLST8 PATZ1 RAD1
Column: mmc1.docx-5-Gene_Id

Paper: PMC11955047
